Paper: PMC4771175 (part 11 of 21)
Source: Rummagene, which extracts columns of genes from supplementary tables. Genes are given as human symbols even where the study used another organism, and not in the table's order.

Column: pcbi.1004765.s016.xlsx-A_Reactome_gene_lists-Unnamed_97
Genes (165): ADH4, APBB1IP, ATP1A4, ATP6V0A1, B3GNT7, BMAL1, CASR, CCL17, CD40, CDK8, CENPN, CENPU, CEP70, CGA, CLCNKA, CPSF7, CREB1, CSNK1A1, CTSS, CXCL10, CYSLTR1, DHDDS, DOCK1, DUSP16, DYNLL2, F5, FGF1, FGF19, FGF20, FGF22, FGF3, FGFR2, FGFR3, FGFR4, FGG, FMO1, FN1, FOXO1, FOXO3, FRS2, GAB2, GADD45GIP1, GDNF, GJB3, GJC1, GNAI1, GNG11, GNGT2, GPC3, GPD1L, GPR37L1, GRB2, GRIK4, GRIN2B, H2BC1, H2BC14, HCRTR1, HDAC4, HGD, IFT57, IL1R1, IL2, IL3, IL5, IL5RA, IRS2, ITPR3, JADE2, JAK2, JAK3, KAT5, KBTBD7, KCNS2, KIDINS220, KIF18A, KIR2DL4, KIT, KITLG, KPNA2, LTF, MAFG, MGRN1, MYC, NAPB, NDST2, NDUFB3, NELFA, NUP85, OR1L8, PAK1, PDPK1, PIK3CB, PIKFYVE, POMC, PPP2R5C, PRPF6, PSMA2, PSMA3, PSMB10, PSMB11, PSMB3, PSMB4, PSMB6, PSMC3, PSMC6, PSMD12, PSMD4, PSMD7, PSMD9, PSME4, PTEN, RAB6A, RAD9A, RB1, RBBP7, RFC3, RHOC, RIPK1, RNMT, RPA2, RPL34, RPL3L, RPL8, RPS11, RPS25, RPS27, RPS3A, RPS4X, SCO2, SEC23A, SIRT6, SKP1, SLC22A12, SLC25A5, SLC27A1, SLC6A3, SLC9A9, SMC3, SMG1, SNRPB2, SNRPF, SRC, SREBF1, SRP14, ST6GALNAC3, SUMO2, TADA3, TAF12, TAF9B, TEK, THEM4, TIRAP, TNRC6C, TUBA1A, UBA52, UBB, UBC, UBE2D2, UBE2M, UBE2N, UGT2B7, WAPL, WASF3, WNK2, YWHAE

Column: pcbi.1004765.s016.xlsx-A_Reactome_gene_lists-Unnamed_98
Genes (161): ADH5, APC, ARSA, ATP1B1, ATP6V0A2, B3GNT8, CCK, CCL22, CD40LG, CDON, CENPO, CENPW, CEP72, CHRM1, CLCNKB, CRCP, CRMP1, CSPG4, CTSV, CXCL11, CYSLTR2, DHPS, DOCK10, DUSP2, E2F1, F8, FGF10, FGF2, FGF22, FGF23, FGF4, FGFR3, FGFR4, FGG, FMO2, FN1, FOXO1, FOXO3, FOXO4, FRS3, GBF1, GFRA1, GJB4, GJD2, GNAI2, GNG12, GP1BA, GPC4, GPD2, GRAP, GRIK5, GRIN1, GRIN2C, GRP, H2BC15, H2BC3, HCRTR2, HDAC5, HIBADH, IFT74, IL1R2, IL2RA, IL3RA, IL5RA, IQGAP1, ITGA2B, JADE3, JAK3, KBTBD7, KCNS3, KDM6B, KIDINS220, KIF20A, KIR2DS1, KIT, KITLG, KL, KPNA3, MAFK, MKRN1, NAPG, NCOA1, NDST3, NDUFB4, NELFB, NUP88, OR1M1, PARD3, PHLPP1, PIK3R1, PIP4K2A, PPP2R5D, PRPF8, PSMA3, PSMA4, PSMB11, PSMB2, PSMB4, PSMB5, PSMB7, PSMC4, PSMD1, PSMD13, PSMD5, PSMD8, PSME1, PSMF1, PTGDR, PTPRC, RAD9B, RBPJ, RFC4, RHOD, RIPK2, RPA3, RPL35, RPL4, RPL9, RPS12, RPS26, RPS27A, RPS4X, RPS4Y1, SCAI, SDHA, SEC24A, SEH1L, SLC22A15, SLC25A6, SLC6A5, SLX1A, SMARCD3, SMC4, SMG5, SNRPD1, SNRPG, SOCS1, SREBF2, SRP19, SSNA1, ST6GALNAC4, TAF10, TAF13, TBP, THBD, THEM4, TIMELESS, TLR1, TNRC6A, TPR, TRAT1, TUBA4A, UBB, UBC, UBE2I, UBE2M, UBE2V1, VAV2, WASL, WNK3, XPO1

Column: pcbi.1004765.s016.xlsx-A_Reactome_gene_lists-Unnamed_99
Genes (159): ADH6, APH1A, ARSB, ATP1B2, ATP6V0A4, B3GNT9, CCKAR, CCR2, CD74, CDX2, CENPP, CEP131, CEP76, CHRM2, CLIC2, CREBBP, CSF2, CSPG5, CXCL12, DAG1, DNAJC24, DOCK11, DRD1, DUSP3, E2F2, FGF16, FGF20, FGF23, FGF3, FGF5, FGFR4, FGG, FMO3, FN1, FOLR1, FOXO1, FOXO3, FOXO4, FRS2, FYN, GFM1, GFRA2, GJB5, GLS, GNAI3, GNG13, GP1BB, GPC5, GRAP2, GRHL1, GRIN1, GRIN2A, GRIN2D, GRPR, H2BC17, HDAC6, HIBCH, HRH1, IFT80, IL1RAP, IL2RB, IL5, INS, IRS1, ITGB3, JAK2, KBTBD7, KCNV1, KIF23, KIR2DS2, KIT, KITLG, KL, KLB, KPNA4, LMNB1, MAP2K1, MFN1, MRC1, NCOA2, NDST4, NDUFB5, NELFCD, NEU1, NUP93, OR1N1, PARD6A, PHLPP2, PIK3R2, PIP4K2B, PPP2R5E, PSMA4, PSMA5, PSMB2, PSMB3, PSMB5, PSMB6, PSMB8, PSMC5, PSMD10, PSMD14, PSMD6, PSMD9, PSME2, PTBP1, PTGER2, PTPRJ, RASGRP1, RBBP8, RBX1, RFC5, RHOF, RIPK3, RPA4, RPL35A, RPL41, RPLP0, RPS13, RPS27, RPS4Y1, RPS5, RRN3, SDHB, SEC13, SEC24B, SEH1L, SET, SLC22A16, SLC2A1, SLC6A6, SLX4, SMG6, SNRPD2, SP1, SPC24, SRP54, SRRM1, SULT2A1, TAB1, TAF12, TAF1L, TCEA1, THBS1, TIPIN, TLR2, TNRC6A, TNRC6B, TREM1, TRIB3, TSN, TUBA1A, TUBB, UBC, UBE2D1, UBE2N, WDR19, WIPF1, WNK4, ZW10

Column: pcbi.1004765.s016.xlsx-A_Reactome_gene_lists-Unnamed_100
Genes (159): ADH7, APH1B, ARSD, ATP1B3, ATP6V0B, CCKBR, CCR6, CD79A, CEBPA, CENPQ, CEP135, CEP78, CHRM3, CSF2RA, CSTF1, CTBP1, CUTC, CXCL13, DCN, DOCK2, DOHH, DRD2, DUSP4, E2F3, ELOC, FGF17, FGF22, FGF3, FGF4, FGF6, FGG, FN1, FOXO1, FOXO3, FOXO4, FRS2, FRS3, FTH1, GAB1, GCLC, GFM2, GFRA4, GJB6, GLS2, GNAL, GNG2, GP5, GPC6, GRB10, GRIN2A, GRIN2B, H2BC5, H3C1, HACD1, HBEGF, HCRT, HDAC7, HNMT, HTR2A, IFT81, IL1RN, IL2RG, IL5RA, INSR, IRS2, JAK1, JMJD6, KCNV2, KDR, KIF2A, KIR3DL1, KIT, KITLG, KL, KLB, KMT5A, KPNA5, KRAS, MAP2K2, MAP2K3, MFN2, MRC2, NCOA6, NDUFB6, NELFE, NEU2, NUP98, OGN, OR1N2, PARD6B, PIK3CA, PIP5K1A, PLA2G6, PSMA1, PSMA5, PSMA6, PSMB3, PSMB4, PSMB6, PSMB7, PSMB9, PSMC6, PSMD11, PSMD2, PSMD7, PSME1, PSME3, PTGER4, QTGAL, RAE1, RASGRP2, RELA, RFC1, RFNG, RHOG, RPA1, RPL36, RPL5, RPLP1, RPS14, RPS27A, RPS5, RPS6, SDHC, SEC24C, SEH1L, SLC2A2, SLC67A1, SLC6A7, SMG7, SNAPC1, SNRPD3, SPC25, SPIDR, SREBF1, SRP68, SRSF1, SSRP1, TAB2, TAF2, TAF5L, TBL1X, THBS2, TLR3, TNRC6B, TNRC6C, TOP3A, TSC2, TSNAX, TUBA4A, TUBB4A, UBE2D2, UBE2V1, UBE2V2, WDR35, WIPF2, WWP1, YES1, ZWILCH

Column: pcbi.1004765.s016.xlsx-A_Reactome_gene_lists-Unnamed_101
Genes (152): ADHFE1, ARSL, ATP2A1, ATP6V0C, B4GALT1, CCL11, CD14, CD79B, CEBPB, CENPT, CEP152, CETN2, CHRM4, CSF2RB, CSTF2, CTBP2, CXCL16, DDR1, DOCK3, DOLK, DRD3, DUSP5, EED, ELOB, FGF18, FGF23, FGF4, FGF5, FGF7, FKBP1B, FN1, FOXO1, FOXO3, FOXO4, FRS2, FRS3, FTL, FYN, GCLM, GFAP, GJB7, GLUL, GNAT3, GNG3, GP6, GPI, GRB2, GRIN2B, GRIN2C, H2BC9, H4C1, HACD2, HAUS2, HCRTR1, HDAC8, HPD, HRAS, HTR2B, IFT88, IL2, IL3, IQGAP1, ITGA2B, JAK2, KANSL1, KIF2B, KIR3DL2, KIT, KITLG, KL, KLB, KPNA7, KRAS, KSR1, MAP2K3, MAP2K4, MYB, NCF1, NCOR1, NDUFB7, NEU3, NFIA, NUP58, OMD, PARD6G, PIK3CB, PIP5K1B, PLCG1, PSMA2, PSMA6, PSMA7, PSMB4, PSMB5, PSMB7, PSMB8, PSMC1, PSMD1, PSMD12, PSMD3, PSMD8, PSME2, PSME4, PTGIR, RANBP2, RASGRP4, RFC2, RHOH, RIPK2, RPA2, RPL36A, RPL6, RPLP2, RPS15, RPS27A, RPS28, RPS6, RPS6KA1, RPS7, RRM2, SDHD, SEC24D, SGO1, SLC22A2, SLC6A9, SMC2, SMG8, SNAP25, SNAPC2, SNRPE, SPDL1, SREBF2, SRP72, SRSF11, SUMO1, SUPT16H, TAB3, TAF3, TAF6L, TBL1XR1, THSD1, TLR4, TNRC6C, TOPBP1, TRAT1, TUBB, TUBB4B, UBE2N, USP45, VAV1, WIPF3, XPO5, ZWINT

Column: pcbi.1004765.s016.xlsx-A_Reactome_gene_lists-Unnamed_102
Genes (151): ADI1, APLN, ARSF, ATP2A2, ATP6V0D1, B4GALT2, CCL16, CD180, CD80, CEBPD, CENPU, CEP164, CHRM5, CKAP5, CSK, CSTF3, CTDP1, CXCL2, DDR2, DOCK4, DOLPP1, DRD4, DUSP6, EEF1A1, ELOA, FGF19, FGF3, FGF5, FGF6, FGF8, FOXO1, FOXO3, FOXO4, FRS2, FRS3, FXYD1, FYN, GAB1, GAK, GGCT, GH1, GJC1, GNAI1, GNB1, GNG4, GP9, GRB7, GRIN1, GRIN2C, GRIN2D, GUSB, H2AC18, H2BC11, HACD3, HCFC1, HCRTR2, HDAC9, HSD17B10, HSP90AA1, HTR2C, IL2RA, IL3RA, INPP5E, IRS1, ITGB3, JAK3, KANSL2, KIF2C, KITLG, KL, KLB, KLRB1, KPNB1, KRAS, KSR1, KSR2, LAT2, MAP2K4, MAP2K6, NCF2, NCOR2, NDUFB8, NEU4, NFE2, NFIB, NUP42, OR1Q1, PAPSS1, PARVA, PIK3CD, PIP5K1C, PLCG2, PSMA3, PSMA7, PSMA8, PSMB5, PSMB6, PSMB8, PSMB9, PSMC2, PSMD10, PSMD13, PSMD4, PSMD9, PSME3, PSMF1, PTH, RBM5, RELA, RFC3, RHOJ, RPA3, RPL37, RPL7, RPS10, RPS15A, RPS27A, RPS29, RPS6KA2, RPS7, RPS8, SEC31A, SEL1L, SGO2, SKP1, SLC22A3, SLC25A14, SMC4, SMG9, SNAPC3, SNRPF, SRP9, SRSF2, STAG1, STK11, SULT2A1, SUMO2, SUPT4H1, TAF4, TAF9, TANK, TEAD1, THSD4, TLR6, TP53BP1, TRAT1, TRIB3, TUBB4A, TUBG1, UBE2V1, USP7

Column: pcbi.1004765.s016.xlsx-A_Reactome_gene_lists-Unnamed_103
Genes (148): ADK, APLNR, ARSG, ATP2A3, ATP6V0D2, B4GALT3, CCL17, CD19, CD81, CEP192, CER1, CFTR, CKS1B, CNR1, CSNK2A1, CTDP1, CTNNB1, CXCL3, DMD, DOCK5, DPAGT1, DRD5, DUSP7, EGLN1, FGF2, FGF4, FGF6, FGF7, FGF9, FOXO3, FOXO4, FRS2, FRS3, FXYD2, FYN, GAB1, GAB2, GBF1, GGT1, GH2, GJC2, GNAI2, GNB2, GNG5, GRB2, GRIN1, GRIN2A, GRIN2D, GXYLT1, H2AC20, H2BC12, HACD4, HBEGF, HDAC3, HEBP1, HES1, HSPB1, IDO1, IL2RB, IL5, IQCB1, IRS2, ITPR1, JAK1, KANSL3, KBTBD7, KL, KLB, KLRC1, KNTC1, KRAS, KSR1, KSR2, LAMTOR2, LCK, MAP2K6, MAP2K7, MAPK3, NCF4, NDUFB9, NEDD4L, NFIC, NPL, OR1S1, PACS1, PAPSS2, PARVB, PHF21A, PIK3R1, PISD, PLD1, PSMA4, PSMA8, PSMB1, PSMB6, PSMB7, PSMB9, PSMC1, PSMC3, PSMD11, PSMD14, PSMD5, PSME1, PSME4, PTH1R, PYCARD, RBM8A, RFC4, RHOQ, RPA4, RPL37A, RPL7A, RPS11, RPS16, RPS27A, RPS3, RPS6KA3, RPS8, RPS9, SH3GL2, SKA1, SKP1, SKP2, SLC22A4, SLC25A27, SNAPC4, SNRPG, SRPRA, SRSF3, STAG2, STX1A, SUPT5H, TAF4B, TBK1, TBL1X, TEAD2, THSD7A, TIMELESS, TMPO, TNIP2, TRIB3, TRRAP, TSC2, TUBB4B, TUBG2, U2AF1, UBA52, UVSSA

Column: pcbi.1004765.s016.xlsx-A_Reactome_gene_lists-Unnamed_104
Genes (152): ADPGK, APOA1, ARSH, ATP2B1, ATP6V0E1, B4GALT4, CCL19, CCN2, CD209, CD86, CEP250, CFC1, CHN1, CLASP1, CNR2, CSNK2A2, CUBN, CXCL5, DMP1, DOCK6, DPH1, DUSP8, EDN1, EGLN2, FGF20, FGF5, FGF7, FGF8, FGFR1, FOXO4, FRS2, FRS3, FXYD3, FYN, GAB1, GHR, GJA1, GJD2, GNAI3, GNB3, GNG7, GRAP2, GRB10, GRB2, GRIN2A, GRIN2B, GRIP1, GXYLT2, H2BC13, H2BC21, HABP4, HADH, HDAC6, HES5, HRAS, IDO2, IL17RD, IL2RG, IL5RA, INSL3, IRS4, ITGA2B, ITPR2, JAK2, KAT2A, KIF17, KIT, KLB, KLRD1, KRAS, KSR1, KSR2, LAMTOR2, LAMTOR3, LEMD2, LOC102724197, LYN, MAP2K7, MAP3K5, MID1, NDUFC1, NEDD4, NFIX, NKX2-5, NSF, OR1S2, PAK2, PIK3CA, PIK3R2, PITPNB, PLD2, PRELP, PRKACA, PSMA5, PSMB1, PSMB10, PSMB7, PSMB8, PSMC1, PSMC2, PSMC4, PSMD12, PSMD2, PSMD6, PSME2, PSMF1, PTH2, RAF1, RBMX, RFC5, RHOT1, RPL38, RPL8, RPS12, RPS17, RPS27A, RPS3A, RPS6KA5, RPS9, RPSA, SKA2, SKP1, SLC22A5, SNAPC5, SNW1, SPTBN2, SRPRB, SRRM1, SRSF4, STXBP1, SURF1, TAB2, TAF1, TAF5, TAOK1, TBL1XR1, TEAD3, TFDP1, THSD7B, TICAM1, TIPIN, TPR, TRAF3, TSC2, TUBG1, TUBGCP2, U2AF2, UBB, UPF1, USP22, VAV1, XAB2

Column: pcbi.1004765.s016.xlsx-A_Reactome_gene_lists-Unnamed_105
Genes (146): ADPRM, APOA2, ARSI, ATP2B2, ATP6V0E2, B4GALT5, CCL2, CD247, CD8A, CEP290, CFL1, CHN2, CLASP2, CRH, CSNK2B, CTNNBL1, CUL1, CXCL6, DOCK7, DPH2, DSPP, DUSP9, EDN2, EGLN3, FGF22, FGF6, FGF8, FGF9, FGFR2, FRS2, FRS3, FXYD4, FYN, GAB1, GALNT17, GJA10, GJD3, GNAL, GNB4, GNG8, GRB2, GRIN1, GRIN2B, GRIN2C, GRIP2, GYG1, H2BC14, H3C15, HADHA, HELZ2, HEY1, HGF, HSP90AA1, IL2, IL3, IL4I1, IL6, INSL5, ITGA2B, ITGB3, ITPR3, JAK3, KAT2B, KIF24, KITLG, KLRF1, KRAS, KSR1, KSR2, LAMTOR2, LAMTOR3, LAT, LEMD3, MALT1, MAP4K4, MAPKAP1, MNAT1, MT2A, NDUFC2, NEDD4L, NOTCH1, NUDT21, OR2A1, OS9, PDCD6IP, PIK3CB, PIK3R3, PLA2G10, PLD3, PRKACB, PSMA6, PSMB10, PSMB11, PSMB8, PSMB9, PSMC2, PSMC3, PSMC5, PSMD13, PSMD3, PSMD7, PSME3, PTH2R, RAD21, RELA, RHNO1, RHOT2, RNPC3, RPL39, RPL9, RPS13, RPS18, RPS4X, RPSA, S100A12, SDC1, SLC22A6, SPC24, SRSF1, SRSF5, SSB, SSR1, ST3GAL3, SYT5, TAB1, TACO1, TAF10, TAF6, TEAD1, TEAD4, TICAM2, TK2, TOP3A, TRA, TRAF6, TUBG2, TUBGCP3, UBA52, UBC, UPF2, UPF3B, USO1, VAV1, VPS72, WAPL, XPA

Column: pcbi.1004765.s016.xlsx-A_Reactome_gene_lists-Unnamed_106
Genes (144): ADRA2A, APOA4, ARSJ, ATP2B3, ATP6V1A, B4GALT6, CCL20, CD28, CD8B, CEP41, CHD9, CIT, CLIP1, CRHR1, CTU1, CUL3, CUL5, CXCL8, DOCK8, DPH3, DST, ECT2, EDN3, EHMT1, FGF23, FGF7, FGF9, FGFR1, FGFR3, FRS3, FXYD6, FYN, GAB1, GGT5, GJA3, GJD4, GNAT3, GNB5, GNGT1, GRAP2, GRIN1, GRIN2A, GRIN2C, GRIN2D, GYG2, H2BC15, H2BC26, HADHB, HEY2, HRAS, HRG, HSP90AA1, HSPB1, IL2RA, IL3RA, IL6R, ITGB3, IVD, JAK1, KALRN, KAT5, KBTBD7, KEL, KIF3A, KL, KLRG1, KSR1, KSR2, LAMTOR2, LAMTOR3, LAT, LEP, LMNA, MAP2K1, MAP3K7, MAPK1, MDM2, MX1, NDUFS1, NOTCH2, NPEPPS, OR2A12, PABPN1, PDIA3, PIK3R1, PLA2G12A, PLD4, POLR2A, PRKACG, PRKCB, PSMA7, PSMB11, PSMB2, PSMB9, PSMC1, PSMC3, PSMC4, PSMC6, PSMD14, PSMD4, PSMD8, PSME4, PTHLH, RB1, RELB, RHOU, RIF1, RNPS1, RPL3L, RPLP0, RPS14, RPS19, RPS4Y1, S100B, SDC2, SLC22A7, SPC25, SRSF11, SRSF6, SSR2, ST3GAL4, TAB2, TAF11, TAF1A, TAF9, TALDO1, TEAD2, TGS1, TIMMDC1, TIRAP, TOPBP1, TRB, TUBGCP2, TUBGCP4, TYMS, UBA52, UBB, UBE2I, UPF3A, VRK1, WDR5, XPC, XPO1, ZNF473

Column: pcbi.1004765.s016.xlsx-A_Reactome_gene_lists-Unnamed_107
Genes (140): ADRA2C, APOB, ARSK, ATP2B4, ATP6V1B1, BACE1, CCL21, CD300E, CD96, CEP57, CHL1, CKAP5, CNEP1R1, CRHR2, CTU2, CUX1, CXCL9, DAB2IP, DOCK9, DPH5, EDNRA, EFEMP1, EGF, EHMT2, FGF3, FGF8, FGFR1, FGFR2, FGFR4, FXYD7, FYN, GAB1, GGT6, GJA4, GNB1, GNG10, GNGT2, GNS, GRB2, GRIN2A, GRIN2B, GRIN2D, GYS1, H2BC17, HBEGF, HDAC3, HEYL, HSPA5, IFT25, IL17RD, IL2RB, IL5, IL6ST, INCENP, IYD, JAK1, JAK2, KAT6A, KCNJ10, KIF3B, KISS1, KIT, KLB, KLRK1, KSR2, LAMTOR2, LAMTOR3, LAT, LEPR, LMNB1, MAP2K1, MAP2K2, MAPK10, MAPKAP1, MX2, NCOR2, NDUFS2, NOTCH3, OR2A14, PAPOLA, PGM3, PIK3R2, PLAAT3, PLPP4, POLR2B, PRKAR1A, PRKN, PSMA1, PSMA8, PSMB2, PSMB3, PSMC1, PSMC2, PSMC4, PSMC5, PSMD1, PSMD2, PSMD5, PSMD9, PSMF1, RAMP1, RFC1, RHOV, RMI1, RPL4, RPLP1, RPS15, RPS2, RPS27A, RPS5, SAA1, SDC3, SEH1L, SLC22A8, SPDL1, SRSF2, SRSF7, SSR3, ST3GAL6, TAB3, TAF12, TAF1B, TAF9B, TEAD3, TIAM2, TKT, TLR1, TP53BP1, TUBGCP3, TUBGCP5, UBA52, UBB, UBC, UBE2N, UCP1, UPF3B, VRK2, XRCC1, YEATS2, ZW10

Column: pcbi.1004765.s016.xlsx-A_Reactome_gene_lists-Unnamed_108
Genes (135): ADSL, APOC2, ARV1, ATP2C1, ATP6V1B2, BCHE, CCL22, CD300LB, CDC16, CEP63, CLASP1, CNTRL, CSF2, CWC15, CXCR1, CXCR4, DCC, DOK2, DPH6, EDNRB, EFEMP2, EGFR, EP300, FGF4, FGF9, FGFR2, FGFR3, FGG, GAB1, GABRA1, GGT7, GJA5, GNB2, GNG11, GOLGA2, GPER1, GRB2, GRB7, GRIN1, GRIN2B, GRIN2C, GSK3A, GYS2, H3C1, H4C1, HELZ2, HRAS, IGF1, IL2, IL2RG, IL5RA, IQGAP1, JAK2, JAK3, KAT6B, KCNJ12, KIF3C, KISS1R, KITLG, KMO, KRAS, LAIR1, LAMTOR2, LAMTOR3, LAT, LPIN1, MAP2K1, MAP2K2, MAP3K11, MAPK11, MDM2, MRPL58, NCAM1, NCBP1, NDUFS3, NOTCH4, OR2A2, PCF11, PDIA3, PLA2G1B, PLEC, PLPP5, PMM1, POLR2C, PRKAR1B, PSMA2, PSMB1, PSMB3, PSMB4, PSMC2, PSMC3, PSMC5, PSMC6, PSMD10, PSMD3, PSMD6, PSME1, RAC1, RAMP2, RFC2, RMI2, RPL41, RPLP2, RPS15A, RPS20, RPS6, RPS6KA5, SARM1, SDC4, SF3A1, SLC24A1, SOS1, SRC, SRSF3, SRSF9, SSR4, TAF13, TAF1C, TBL1X, TBP, TEAD4, TLR2, TNFRSF21, TRAF6, TUBGCP4, TUBGCP6, UBA52, UBB, UBC, UBE2V2, UCP2, VAMP2, YEATS4, YY1, ZWILCH

Column: pcbi.1004765.s016.xlsx-A_Reactome_gene_lists-Unnamed_109
Genes (135): ADSS2, APOC3, ASAH1, ATP2C2, ATP6V1C1, BCS1L, CCL23, CD36, CDC20, CEP70, CLASP2, CSF2RA, CSNK1D, CXCR2, CYCS, CYP11A1, DCX, DPH7, EGF, ELANE, ELK1, EP400, F2, FGF5, FGFR1, FGFR3, FGFR4, FLNB, GABRA2, GJA8, GLYAT, GNB3, GNG12, GORASP1, GPR17, GRAP2, GRIN1, GRIN2A, GRIN2C, GRIN2D, GSK3B, H2BC21, H4C1, HAS1, HMGCL, HSP90AA1, IFT122, IGF2, IL17RD, IL2RA, IL3, IL6, IQGAP2, IRS1, JAK3, KAT7, KBTBD7, KCNJ15, KIFAP3, KL, KNG1, KSR1, KYNU, LAIR2, LAMTOR3, LAT, LPIN2, MAP2K1, MAP2K2, MAP3K11, MAPK1, MAPK14, MLST8, NCBP2, NDUFS4, NEDD4, NPPA, OR2A25, PJA1, PLA2G2A, PMM2, POLR1A, POLR2D, PRKAR2A, PRKCD, PRKCI, PSMA3, PSMB10, PSMB4, PSMB5, PSMC3, PSMC4, PSMC6, PSMD1, PSMD11, PSMD4, PSMD7, PSME2, RAE1, RAMP3, RFC3, RNF168, RPL5, RPS10, RPS16, RPS21, RPS7, SF3A2, SGSH, SIGIRR, SKP1, SLC24A2, SOS2, SRF, SRSF4, SUGP1, TAF1D, TAF1L, TBL1XR1, TCEA1, TGS1, TLR3, TRAM1, TRAT1, TRIB3, TUBGCP5, UBA52, UBB, UBC, UBE2D1, UCP3, UIMC1, ZNF830, ZWINT, ZZZ3

Column: pcbi.1004765.s016.xlsx-A_Reactome_gene_lists-Unnamed_110
Genes (132): ADSS1, APOE, ASAH2, ATP4A, ATP6V1C2, BET1, CCL25, CD3G, CDC23, CEP72, CLIP1, CLTA, CSF2RB, CSNK1E, CXCR3, DARS1, DCN, DLG1, DPM1, EHD1, ELN, ELOC, EPAS1, ERBB2, F2R, FGF6, FGFR2, FGFR4, FGG, FN1, GABRA3, GJA9, GLYATL1, GNB4, GNG13, GOSR2, GPR18, GRB2, GRIN2A, GRIN2B, GRIN2D, GSK3A, H2AC18, H2BC26, HAS2, HBEGF, HMGCR, IFT140, IL2, IL2RB, IL3RA, IL6R, IQGAP3, IRS1, IRS2, KAT8, KBTBD7, KCNJ16, KIT, KLB, KSR2, LAT, LCK, LILRA1, LPAR1, LPIN3, LZTFL1, MAP2K1, MAP2K2, MAP3K11, MAPK1, MAPK11, MAPK3, MAT1A, MC1R, MOV10, NDUFS5, NEDD4L, NR0B1, NSD2, OR2A4, PJA2, PLA2G2D, POLR1B, POLR2E, PPP6C, PRKAR2B, PRKCE, PSMA4, PSMB11, PSMB5, PSMB6, PSMC4, PSMC5, PSMD1, PSMD10, PSMD12, PSMD5, PSMD8, PSME3, PTK2, RAN, RFC4, RLN2, RNF4, RPL6, RPS11, RPS17, RPS23, RPS8, SF3A3, SKP1, SLC24A3, SLC26A1, SRC, SRGAP1, SRGAP2, SRSF5, TAF2, TBP, TFDP1, TIAM2, TLR4, TUBGCP6, TXNL4A, TXNRD1, UBA52, UBB, UBC, UBE2D2, UQCR10, WEE1

Column: pcbi.1004765.s016.xlsx-A_Reactome_gene_lists-Unnamed_111
Genes (134): AFMID, APOM, ATP4B, ATP6V1D, AWAT1, BLM, CCL27, CD4, CDC26, CEP76, CLTB, CSNK2A1, CTNNA1, CXCL1, CXCR4, DARS2, DERL2, DLG3, DPM2, EHD2, ELOB, EPO, ERBB3, F11R, F2RL1, FGF7, FGFR3, FGG, FN1, FRS2, GABRA4, GJB1, GLYATL2, GNB5, GNG2, GPR55, GRIA1, GRIN1, GRIN2B, GRIN2C, GSK3A, GSK3B, H2AC20, H3-4, HAS3, HBEGF, HMGCS1, HRAS, IFT172, IL2RA, IL2RG, IL5, IL6ST, IRS2, ITGA2B, ITGB1, KCNJ2, KDM1A, KIT, KITLG, KRAS, LAMTOR2, LGALS9, LILRA2, LPAR2, MAD1L1, MAP2K1, MAP2K2, MAP3K11, MAPK1, MAPK12, MAPK3, MAPK7, MAPRE1, MARK3, MC2R, MCCC1, MLST8, MTOR, NDUFS6, NELFA, NR0B2, NUP107, OR2A5, PLA2G2E, POLR1C, POLR2F, PPP6R1, PSMA1, PSMA5, PSMB2, PSMB6, PSMB7, PSMC5, PSMC6, PSMD10, PSMD11, PSMD13, PSMD6, PSMD9, PSME4, PTK2, PTK2B, RAB5A, RANBP1, RFC5, RLN3, RNF8, RPL7, RPS12, RPS18, RPS24, RPS9, SF3B1, SLC24A4, SLC26A2, SOCS1, SRGAP2, SRSF6, SYK, TAF3, TAOK1, TFAM, TFDP2, TLR6, TNFRSF21, U2AF1, UBA52, UBC, UBE2D3, UBE2I, UGT1A9, UQCR11, WRN

Column: pcbi.1004765.s016.xlsx-A_Reactome_gene_lists-Unnamed_112
Genes (132): AGK, APP, ATP6AP1, ATP6V1E1, BAAT, BMI1, CCL28, CD46, CDC27, CEP78, CLTC, CSNK2A2, CTNNB1, CXCL10, CXCR5, DCP1A, DKK1, DLG4, DPM3, EHD3, ELOA, ERBB4, ERF, F2RL2, FBLN1, FGF8, FGFR4, FN1, FOXO1, FRS3, GABRA5, GJB2, GLYATL3, GNG10, GNG3, GRIN2A, GRIN2C, GRIN2D, GRM2, GSK3B, H2BC21, HBEGF, HEXA, HGS, HMGCS2, HMGN1, HRAS, IFT20, IL17RD, IL2RB, IL3, IL5RA, IL7, ITGB3, ITGB3BP, JAG1, KCNJ3, KDM1B, KITLG, KL, KSR1, LAMTOR3, LILRA3, LPAR3, MAD2L1, MAP2K1, MAP2K2, MAP3K11, MAPK1, MAPK13, MAPK3, MAPK8, MARK3, MARK4, MC3R, MCCC2, MOV10, NCAM1, NDUFS7, NELFB, NR1D1, NR4A1, NUP133, OR2A7, PLA2G2F, POLR1D, POLR2G, PPP6R3, PSMA2, PSMA6, PSMB3, PSMB7, PSMB8, PSMC6, PSMD1, PSMD11, PSMD12, PSMD14, PSMD7, PSME1, PSMF1, PTPN11, RAC1, RANBP2, RPA1, RPL7A, RPS13, RPS19, RPS25, RPSA, RXFP1, SF3B2, SLC24A5, SLC35B2, SRGAP3, SRSF7, TAB1, TAF4, TFB2M, TLE1, TNIP2, TRIB3, U2AF2, UBA52, UBB, UBE2D1, UBE2N, UQCRB, WEE1, WWTR1, XPO1, XRCC2

Column: pcbi.1004765.s016.xlsx-A_Reactome_gene_lists-Unnamed_113
Genes (134): AGL, AR, ATP6V0A1, ATP6V1E2, BCHE, BRCA1, CCL3, CD55, CDC34, CETN2, CLTCL1, CSNK2B, CTTN, CXCL11, CXCR6, DCP1B, DKK2, DNM1, EDEM1, EP300, EREG, ERO1A, F2RL3, FBLN2, FGF9, FGG, FOXO1, FOXO3, FYN, GABRA6, GJB3, GNG11, GNG4, GRIN2B, GRIN2D, GRM3, GSK3A, GSS, H3C15, HBEGF, HEXB, HIP1R, HRAS, HSD17B12, HUS1, IFT22, IL17RD, IL2, IL2RG, IL3RA, IL7R, IQGAP1, JAG2, JAK1, KCNJ4, KDM1A, KDM2A, KL, KLB, KSR2, LAT, LILRA4, LPAR4, MAP2K2, MAP3K11, MAPK1, MAPK11, MAPK14, MAPK3, MAPK9, MARK3, MC4R, MCHR1, MRI1, MTOR, NCAM1, NDUFS8, NEFL, NELFCD, NR1D2, NRG1, NUP153, OR2AE1, PLA2G3, POLR1E, POLR2H, PREB, PSMA3, PSMA7, PSMB4, PSMB8, PSMB9, PSMD1, PSMD10, PSMD12, PSMD13, PSMD2, PSMD8, PSME2, PTCH1, PTPN6, RACGAP1, RANGAP1, RPA2, RPL8, RPS14, RPS2, RPS26, RXFP2, SF3B3, SLC25A10, SLC35B3, SRC, SRSF9, STARD13, TAB2, TAF4B, TLE2, TPR, TRAF3, TTF1, TXNRD1, UBA52, UBB, UBC, UBE2D2, UBE2V1, UBE2V2, UPF3B, UQCRC1, XPO1, XRCC3, YAP1, ZW10

Column: pcbi.1004765.s016.xlsx-A_Reactome_gene_lists-Unnamed_114
Genes (129): AGMAT, ARAF, ATP6V0A2, ATP6V1F, BDH1, CCL3L1, CD59, CDC42, CHEK1, CNKSR1, CTDNEP1, CXCL12, CYBA, CYSLTR1, DCP2, DKK4, DNM2, EDEM2, ESAM, ETS1, FBLN5, FFAR1, FGA, FGFR1, FN1, FOXO3, FOXO4, GAB2, GABRB1, GJB4, GNG12, GNG5, GRIN2C, GRM4, GSK3A, GSK3B, GSTA1, H2BC26, HK1, HRAS, HSD17B3, HSPA8, IFT27, IL17RD, IL2, IL2RA, IL3, IL5, INO80, INPP5D, IRS1, JAK2, KAT2A, KCNJ5, KDM2B, KDM4C, KLB, KRAS, LAMTOR1, LILRA5, LPAR5, LYN, MAP3K11, MAPK1, MAPK12, MAPK3, MAPKAPK2, MARK3, MC5R, MKKS, MTAP, MYDGF, NCAM1, NCK1, NDUFV1, NEFL, NELFE, NF1, NR1H2, NRG2, NUP155, OR2AG1, PLA2G4A, POLR1F, POLR2A, POLR2I, PRKCSH, PSMA4, PSMA8, PSMB5, PSMB9, PSMC1, PSMD10, PSMD11, PSMD13, PSMD14, PSMD3, PSMD9, PSME3, PTCH2, PVR, RAD51B, RBX1, RPA3, RPL9, RPS15, RPS20, RPS27, SCT, SF3B4, SLC26A1, SLC35D2, STARD8, SUGP1, SYK, TAB3, TAF5, TLE3, TRAF6, TSG101, UBC, UBE2N, UGT1A9, UIMC1, UQCRC2, WEE1, YBX1, YWHAE, ZWILCH

Column: pcbi.1004765.s016.xlsx-A_Reactome_gene_lists-Unnamed_115
Genes (130): AGMO, ARAP1, ATP6V0A4, ATP6V1G1, BDH2, C1GALT1, CCL4, CD80, CDH1, CHEK2, CNKSR2, CUL1, CXCL13, CYBB, CYSLTR2, DCPS, DLL1, DNM3, EDEM3, ETS2, F10, FBN1, FFAR2, FGB, FGFR2, FOXO1, FOXO4, FRS2, GABRB2, GBP1, GJB5, GNG13, GNG7, GRIN2D, GRM6, GSK3B, GSTA2, H3-4, HBEGF, HK2, IFT43, IGF2R, IL17RD, IL2, IL2RA, IL2RB, IL3RA, IL5RA, INO80B, INPPL1, IRS2, JAK3, KAT2B, KCNJ6, KDM3A, KIF14, KRAS, KSR1, LAMTOR2, LCLAT1, LILRA6, LPAR6, MAP2K1, MAPK1, MAPK13, MAPK3, MAPKAPK2, MAPKAPK3, MAPRE1, MARK3, MCHR1, MKS1, MTR, NCAM1, NDUFV2, NECTIN1, NEFL, NF1, NFKB1, NGF, NMT1, NR1H3, NRAS, NRG3, NSD2, NUP160, OR2AG2, PLA2G4B, POLR2B, POLR2J, PSMA5, PSMB1, PSMB6, PSMC1, PSMC2, PSMD11, PSMD12, PSMD14, PSMD2, PSMD4, PSME1, PSMF1, RAB1A, RAD51C, RBX1, RCC1, RPLP0, RPS15A, RPS21, RPS27A, SCTR, SF3B5, SLC26A2, SLC9A1, SYDE1, TAF6, TANK, TLE4, TRAF6, TXNL4A, UBA52, UBE2D1, UBE2V1, UBTF, UQCRFS1, VAV1, WWTR1, XPO1, YWHAG, ZWINT

Column: pcbi.1004765.s016.xlsx-A_Reactome_gene_lists-Unnamed_116
Genes (129): AGPAT1, ARAP2, ATP6V0B, ATP6V1G2, BMP1, C1GALT1C1, CCL5, CD86, CDKN1A, CKAP5, CNTN1, CXCL16, CYFIP1, DBF4, DDIT4, DHH, DLL4, DOCK1, EEF2, EZH2, F11, FBN2, FFAR3, FGD1, FGFR3, FOXO3, FRS2, FRS3, GABRB3, GBP2, GJB6, GNG2, GNG8, GRM7, GSK3A, GSTA3, HBEGF, HK3, HLA-E, IFT46, IGH, IL2, IL2RA, IL2RB, IL2RG, IL5, INO80C, IQGAP1, ITGA2B, ITPR1, JUN, KCNJ9, KDM3B, KIF18A, KIF3A, KIT, KSR1, KSR2, LAMTOR3, LILRB1, LPCAT1, LTB4R, MAP2K2, MAPK14, MAPK3, MAPKAPK3, MAPKAPK5, MARK3, MASTL, MCHR2, MTRR, NCAM1, NDE1, NDUFV3, NECTIN2, NEFL, NF1, NFKBIA, NGF, NMT2, NR1H4, NRAS, NRG1, NRG4, NUP188, OR2AJ1, PLA2G4C, POLR2C, POLR2K, PSMA6, PSMB10, PSMB7, PSMC2, PSMC3, PSMD12, PSMD13, PSMD2, PSMD3, PSMD5, PSME2, RAB1B, RB1, RBSN, RPGRIP1L, RPLP1, RPS16, RPS23, RPS27A, RPS28, RTEL1, SF3B6, SKP1, SLC26A3, ST3GAL1, SYDE2, TAAR1, TAF9, TBK1, TMED2, U2AF1, UBA3, UBB, UBE2D2, UQCRH, VAV2, WRN, YAP1, YWHAE, ZNF143

Column: pcbi.1004765.s016.xlsx-A_Reactome_gene_lists-Unnamed_117
Genes (126): AGPAT2, ARAP3, ATP6V0C, ATP6V1G3, CALCA, CARM1, CCL7, CDC34, CDKN1B, CKS1B, CNTN2, CXCL2, CYFIP2, DCTN1, DDOST, DNAJC3, DPYSL2, DRD1, EID3, F11R, FBN3, FFAR4, FGD2, FGFR4, FKBP4, FOXO4, FRS3, FYN, GABRG2, GBP3, GJB7, GNG3, GNGT1, GRM8, GSK3B, GSTA4, HMMR, HRAS, IFT52, IL17RD, IL2RA, IL2RB, IL2RG, IL3, IL5RA, INO80D, IRAK1, IRS1, ITGAV, ITPR2, KALRN, KDM4A, KIF2A, KIF3B, KITLG, KSR2, LAMTOR1, LAMTOR4, LILRB2, LPCAT4, LTB4R2, MAP3K11, MAPK1, MAPK3, MARK3, MAU2, MDM2, MLN, NAALAD2, NCAM1, NECTIN3, NEDD1, NEFL, NF1, NFKBIB, NGF, NNT, NR1I2, NRAS, NRG1, NRG2, NUP205, OR2AK2, PDGFA, PLA2G4D, POLR1H, POLR2D, POLR2L, PSMA7, PSMB11, PSMB8, PSMC3, PSMC4, PSMD13, PSMD14, PSMD3, PSMD4, PSMD6, PSME3, RBBP4, RCOR1, RFT1, RPLP2, RPS17, RPS24, RPS27A, RPS29, SEH1L, SIRT6, SKP2, SLBP, SLC26A4, ST3GAL2, TAAR2, TAF9B, TAGAP, TICAM1, TNRC6A, U2AF2, UBA52, UBC, UBE2N, UQCRQ, VAV3, XRCC1, YWHAG

Column: pcbi.1004765.s016.xlsx-A_Reactome_gene_lists-Unnamed_118
Genes (125): AGPAT3, ARHGAP1, ATP6V0D1, ATP6V1H, CALR, CAV1, CCR1, CDC42, CENPE, CLASP1, CNTN6, CXCL3, DAAM1, DCTN2, DDX1, DOCK2, DPYSL3, DRD2, EIF5A, F12, FGA, FGD3, FGG, FOS, FPR1, FRS2, FURIN, GAB1, GABRG3, GBP4, GJC1, GNG4, GNGT2, GSTA5, HBEGF, HCAR1, HPSE, HSP90AA1, IFT57, IL17RD, IL2, IL2RB, IL2RG, IL3, IL3RA, INO80E, IQGAP1, IRAK2, IRS2, ITGA2B, ITGB3, ITPR3, KBTBD7, KDM4B, KIF2B, KIFAP3, KL, LAMTOR1, LAMTOR2, LAMTOR5, LILRB3, LPIN1, MAPK1, MAPKAPK2, MCHR1, MCPH1, MDM2, MINK1, MLNR, NAGS, NCAM1, NECTIN4, NEFL, NEK2, NF1, NFKBIE, NGF, NPM1, NR1I3, NRAS, NRG1, NRG2, NRG3, NUP210, OGDH, OR2AP1, PDGFB, PLA2G4E, POLR2E, POM121, PSMA8, PSMB2, PSMB9, PSMC4, PSMC5, PSMD14, PSMD2, PSMD4, PSMD5, PSMD7, PSME4, RBL1, RPN1, RPS10, RPS18, RPS25, RPS3, SCUBE2, SH2B1, SKP1, SLC26A6, SLX1A, SMC1A, ST3GAL3, TBP, TIAM1, TICAM2, TNRC6B, UBB, UBE2D1, UBE2V1, UPF3B, VPS28, WAS, XRCC2

Column: pcbi.1004765.s016.xlsx-A_Reactome_gene_lists-Unnamed_119
Genes (123): AGPAT4, ARHGAP10, ATP6V0D2, B2M, CANX, CBR1, CCR10, CDKN1A, CHUK, CLASP2, CNTNAP1, CXCL5, DCTN3, DDX20, DEPDC1B, DPYSL4, DRD3, EEF2, EIF5A2, F13A1, FGB, FGD4, FN1, FPR2, FRS3, FYN, FZR1, GABRQ, GBP5, GJC2, GNG5, GRB2, GRIA1, GSTK1, HCAR2, HLA-B, HPSE2, IFT74, IL17RD, IL2, IL2RA, IL2RG, IL3, IL3RA, IL5, IRAK3, IRS1, ISG15, ITGA2B, ITGB3, ITPR1, KAT5, KDM4C, KIF2C, KIT, KLB, LAMTOR2, LAMTOR3, LAT, LILRB4, LMAN1, LPIN2, MAPK3, MAPKAPK3, MCHR2, MIS12, MYO6, NEFL, NF1, NINL, NQO1, NR2C1, NR4A1, NRAS, NRG1, NRG2, NRG3, NRG4, NUP214, OR2AT4, PDGFRA, PDHA1, PLA2G4F, POLR2F, PPIA, PSMB1, PSMB3, PSMC1, PSMC5, PSMC6, PSMD2, PSMD3, PSMD5, PSMD6, PSMD8, PSMF1, PXN, RBL2, RPN2, RPS11, RPS19, RPS26, RPS3A, SEL1L, SH2B2, SLC25A4, SLC26A7, SLX4, SMC3, SNRNP200, ST3GAL4, TAAR5, TCEA1, TIAM2, TIRAP, TNRC6C, UBC, UBE2D2, VASP, VPS37A, WASF1, XRCC3, YBX1

Column: pcbi.1004765.s016.xlsx-A_Reactome_gene_lists-Unnamed_120
Genes (121): AGPAT5, ARHGAP11A, ATP6V0E1, BAD, CBX2, CCNC, CCR2, CDKN1B, CLEC2B, CLIP1, COL4A1, CXCL6, DDX23, DEPDC7, DHFR, DPYSL5, DRD4, EGF, ELOC, F10, F13B, FGF1, FGF2, FPR2, FPR3, FYN, GAB1, GABARAP, GABRR1, GBP6, GJD2, GNG7, GRIA2, GRIN1, GSTM1, HCAR3, HLA-C, HS2ST1, IFT80, IL2, IL2RA, IL2RB, IL3, IL3RA, IL5, IL5RA, IRAK4, IRS2, ISY1, ITGAV, ITPR1, ITPR2, KDM4D, KIF5A, KITLG, KLHL12, KRAS, LAMTOR3, LAMTOR4, LILRB5, LMAN1L, LPIN3, MAP2K1, MARK3, MGLL, NCALD, NCAPD2, NF1, NMB, NPHP1, NR2C2, NRAS, NRG1, NRG2, NRG3, NRG4, NUP107, NUP35, OAT, OR2B11, PAQR3, PDGFRB, PDHB, PLA2G5, POLR2G, PSIP1, PSMB10, PSMB4, PSMC2, PSMC6, PSMD1, PSMD3, PSMD4, PSMD6, PSMD7, PSMD9, RAC1, RPA1, RPS12, RPS2, RPS27, RPS4X, SAR1B, SH2B3, SHH, SLC25A5, SLC26A9, SMARCA5, SNRNP25, ST3GAL6, STAG1, TAAR6, TLR1, TP53, TRIO, UBE2D1, UBE2D3, VPS37B, WAS, WASF2, ZCRB1

Column: pcbi.1004765.s016.xlsx-A_Reactome_gene_lists-Unnamed_121
Genes (123): ARHGAP11B, ATP6V0E2, BAIAP2, CBX4, CCR3, CD36, CFB, CLEC2D, CLSPN, COL4A2, CXCL8, DDX4, DIAPH1, DNA2, DRD5, DUSP1, EGFR, ELOB, F2, FGF10, FGG, FRS2, FSHB, GAB1, GABARAPL1, GABRR2, GBP7, GJD3, GNG8, GPAT4, GRB2, GRIA3, GRIN2A, GSTM2, HEBP1, HLA-E, HS3ST1, IFT81, IL2RA, IL2RB, IL2RG, IL3RA, IL5, IL5RA, IQGAP1, IRS1, ITGA2B, ITGB3, ITPR2, ITPR3, KAT5, KDM5A, KIF5B, KL, KMT2D, KREMEN1, LAMTOR4, LAMTOR5, LMAN2, MADCAM1, MAP2K2, MCEE, MLN, MOV10, NCAM1, NCAPD3, NEFL, NGF, NMBR, NPHP3, NR2C2AP, NRAS, NRG1, NRG2, NRG3, NRG4, NTRK1, NUP133, NUP37, OAZ1, OR2B2, PDGFA, PDHX, PDPK1, PLA2G6, POLR2H, PSMA1, PSMB11, PSMB5, PSMC3, PSMD1, PSMD10, PSMD4, PSMD5, PSMD7, PSMD8, PSME1, RAC2, RPA2, RPS13, RPS20, RPS27A, RPS4Y1, RSU1, SCFD1, SIN3A, SKP1, SLC25A6, SLC27A1, SNRNP35, SPIDR, STAB2, STAG2, TAAR8, TLR10, TRIP10, UBA52, UBE2D2, UBE2N, VPS37C, WASF3, ZAP70, ZMAT5

Column: pcbi.1004765.s016.xlsx-A_Reactome_gene_lists-Unnamed_122
Genes (121): ARHGAP12, ATP6V1A, BCL10, CBX8, CCR4, CDIPT, CFD, CLTA, CNEP1R1, COL4A3, CXCL9, DDX6, DIAPH2, DSN1, DUSP10, EDN1, EIF2AK2, ELOA, ELOC, F2R, F5, FGF16, FMOD, FRS3, FSHR, GABARAPL2, GABRR3, GH1, GJD4, GNGT1, GRB2, GRB7, GRIA4, GRIN2B, GSTM3, HRAS, HRH3, HS3ST2, IFT88, IL2RB, IL2RG, IL3, IL5, IL5RA, INS, IRS1, IRS2, ITGB3, ITPR1, ITPR3, JAK1, KDM4A, KDM5B, KLB, KLC1, KREMEN1, KREMEN2, LAMTOR5, LAT, LMAN2L, MAP3K11, ME1, MICA, MLNR, MRE11, NCAPG, NEFL, NMS, NPHP4, NR2E1, NRAS, NRG1, NRG2, NRG3, NRG4, NSF, NTRK1, NUP153, NUP43, OAZ2, OR2B3, PAQR3, PDGFB, PDK1, PHLPP1, PLB1, POLR2I, PSMA2, PSMB2, PSMB6, PSMC4, PSMD10, PSMD11, PSMD5, PSMD6, PSMD8, PSMD9, PSME2, RAC3, RPA3, RPS14, RPS21, RPS28, RPS5, SEC13, SIRPA, SLC27A4, SMO, SNRNP40, SUMO1, TAAR9, TLR2, TP53, UBA52, UBB, UBE2M, UBE2V1, UST, VAV1, VPS37D, WASL

Column: pcbi.1004765.s016.xlsx-A_Reactome_gene_lists-Unnamed_123
Genes (117): AGPS, ARHGAP15, ATP6V1B1, BCL2, CCDC59, CCR5, CDK19, CFH, CLTC, CNTRL, COL4A4, CXCR1, DGCR8, DIAPH3, DUSP16, DYNC1H1, EDN2, ELL, ELOB, F2RL2, F7, FGF17, FN1, FYN, GAL, GH2, GLRA1, GNGT2, GNS, GRIK1, GRIN1, GRIN2C, GSTM4, HRH4, HS3ST3A1, IL17RD, IL2RG, IL3, IL3RA, IL5RA, INPP5E, INSR, IQGAP1, IRS2, ITGA2B, ITPR2, JAK1, JAK2, KDM4B, KDM5C, KLC2, KRAS, KREMEN2, LAT, LCK, LNPEP, MAP2K1, MAPK1, MED1, MICB, NBN, NCAPG2, NF1, NMU, NR2E3, NRG1, NRG2, NRG3, NRG4, NTRK1, NUP155, NUP50, OAZ3, ODF2, OR2B6, PAQR3, PDGFA, PDGFRA, PDK2, PDPK1, PHLPP2, PLBD1, POLR2J, PSMA3, PSMB3, PSMB7, PSMC5, PSMD11, PSMD12, PSMD6, PSMD7, PSMD9, PSME1, PSME3, RHOA, RPA4, RPS15, RPS23, RPS29, RPS6, SEC16A, SIRPB1, SLC27A6, SMURF1, SNRNP48, SUMO2, TLR3, TPR, TSHB, UBB, UBC, UBE2N, VAV2, VCAN, VPS45, VPS4A, WIPF1

Column: pcbi.1004765.s016.xlsx-A_Reactome_gene_lists-Unnamed_124
Genes (117): AGRN, ARHGAP17, ATP6V1B2, BCL2L1, CCL2, CCR6, CDK8, CFHR3, COL4A5, CREB1, CSNK1D, CXCR2, DHX38, DLC1, DUSP2, DYNC1I2, EDN3, ELMO1, F2RL3, F8, FGF18, FURIN, GALR1, GAST, GHR, GLRA2, GML, GOLGA2, GRIA1, GRIK2, GRIN2A, GRIN2D, GSTM5, HS3ST3B1, HTR1A, IL2, IL3, IL3RA, IL5, IQCB1, IQGAP1, IRS1, ITGA2B, ITGB3, ITPR3, JAK2, JAK3, KDM5D, KLC3, KSR1, LEF1, LRP5, M6PR, MAP2K1, MAP2K2, MAPK3, MED10, NCAPH, NCR1, NFKB1, NGF, NMB, NMUR1, NR2F1, NRAS, NRG2, NRG3, NRG4, NTRK1, NUP160, NUP54, ODC1, OFD1, OR2B8, PAQR3, PCLAF, PDGFA, PDGFB, PDGFRB, PDK3, PICK1, PIK3CA, PLD1, POLR2K, PSMA4, PSMB4, PSMB8, PSMC6, PSMD12, PSMD13, PSMD7, PSMD8, PSME1, PSME2, PSME4, ROR1, RPS15A, RPS24, RPS27A, RPS3, RPS7, SEC16B, SIRPG, SLC28A1, SMURF2, SNRNP70, TDP1, TLR4, TPR, TSG101, TSHR, UBC, UBE2V1, VAV3, VPS4B, WEE1, WIPF2
